Gene lists read by software from the paper's tables and supplementary files (Rummagene). Names were converted to human gene symbols, whatever the organism studied; row order is not kept.

Genes (5): GAPDH, MMP2, MMP3, MMP7, MMP9
Column: mmc2.docx-1-Target

Paper: PMC7941086
